Paper: PMC4732616 (part 1 of 4)
Source: Rummagene, which extracts columns of genes from supplementary tables. Genes are given as human symbols even where the study used another organism, and not in the table's order.

Column: pone.0148039.s010.xlsx-S10_Table-S10_Table_List_of_primers_used_for_qPCR
Caption: were calculated using the Pfaffl method. Primers used for qPCR can be found in **S10 Table**  List of primers used for qPCR.(XLSX)  Click here for additional data file
Genes (7): ADGRD1, B2M, CCND1, GFRA1, L1CAM, PGPEP1, TIPARP

Column: pone.0148039.s003.xlsx-S3_Table-Unnamed_1
Caption: DEGs in C4, and 1553 DEGs in C5 (Fig 2C and 2D, S2 and **S3**)  Complete list of genes identified as differentially expressed in response to CYFIP1 knockdown with corresponding status with regard to FMRP target, postsynaptic density, schizophrenia, and epilepsy.(XLSX)  Click here for additional data file
Genes (2122): AASS, ABCA2, ABCC1, ABCC10, ABCC6, ABCE1, ABCF2, ABHD17B, ABHD4, ABHD8, ABL2, ABLIM1, ABR, ABRAXAS2, ABTB2, ACACB, ACADM, ACADVL, ACAN, ACAP3, ACOT7, ACP1, ACSF3, ACSL1, ACSL4, ACTA2, ACTB, ACTG2, ACTL6A, ACTN1, ACTN4, ACTR2, ACTR3, ADAM12, ADAM19, ADAM23, ADAM9, ADAMTS10, ADAMTS13, ADAMTS14, ADAMTS2, ADAMTS7, ADAMTS9, ADCY4, ADCYAP1R1, ADGRA2, ADGRD1, ADGRL4, ADH1B, ADH5, ADORA1, AEBP1, AGAP1, AGRN, AGTPBP1, AGTR2, AHCTF1, AHR, AHRR, AHSA1, AIF1L, AKIRIN1, AKIRIN2, AKR1C2, AKR1C3, AKT3, ALDH1B1, ALDH3B1, ALDH6A1, ALDH9A1, ALG8, ALYREF, AMIGO2, AMMECR1, AMOTL2, AMT, AMZ2, ANGPT2, ANGPTL1, ANGPTL4, ANK1, ANK2, ANKRD10, ANKRD33, ANKRD40, ANKS3, ANLN, ANO1, ANP32A, ANP32B, ANP32E, ANTXR2, ANXA1, ANXA2, ANXA3, ANXA5, AOPEP, AP1G2, AP2B1, APBA1, APBB3, APEX1, APLP1, APLP2, APP, AQP1, AQP5, ARFGAP1, ARGLU1, ARHGAP11A, ARHGAP19, ARHGAP26, ARHGAP28, ARHGAP29, ARHGAP33, ARHGAP42, ARHGAP6, ARHGEF1, ARHGEF40, ARID5B, ARL4C, ARL5B, ARL6IP1, ARMC1, ARMCX5, ARPC1A, ARPC2, ARPC5, ARPP19, ARRDC3, ASCL1, ASF1B, ASNS, ASPM, ASPN, ASPSCR1, ATAD2, ATF3, ATG16L2, ATG2A, ATG4D, ATG9A, ATIC, ATL3, ATN1, ATOH1, ATP10D, ATP13A2, ATP1A2, ATP1B1, ATP1B3, ATP5F1B, ATP6AP1, ATP6V0A1, ATP6V1D, ATP8B1, ATXN1, ATXN7L2, ATXN7L3B, AUNIP, AURKA, AURKB, AVEN, AXL, B3GALT2, B3GAT1, B3GLCT, B4GALT5, BAG2, BAG5, BAIAP2, BAIAP3, BAK1, BAMBI, BARD1, BAZ1B, BBC3, BCAM, BCAR1, BCAS4, BCAT1, BCL6, BCL7A, BCLAF1, BEND6, BHLHE40, BHLHE41, BICD1, BIRC5, BLM, BMP1, BMP7, BMPR1A, BOC, BOK, BRCA1, BRCA2, BRD1, BRD7, BRI3BP, BRIP1, BRIX1, BRME1, BTBD19, BTG2, BUB1, BUB1B, BUB3, BUD31, BYSL, BZW1, C11orf58, C12orf75, C14orf132, C17orf75, C18orf54, C1QBP, C1orf21, C21orf58, C22orf39, C2CD4C, C2orf69, C3orf70, C4orf46, C6orf120, C7orf57, C8orf76, CA11, CACNA1C, CACNA1H, CACNA2D3, CALB1, CALB2, CALHM5, CALM1, CALM2, CAMK1D, CAMK2N1, CAMTA2, CAND1, CAP1, CAPN1, CAPN15, CAPRIN1, CAPZA1, CARD10, CARD8, CARF, CARNMT1, CARS1, CASD1, CASP8, CASP8AP2, CAT, CAV1, CAV2, CAVIN1, CAVIN2, CBLB, CBLN2, CBR4, CBX1, CBX3, CBX4, CBX5, CC2D1A, CCDC117, CCDC149, CCDC150, CCDC154, CCDC169, CCDC18, CCDC25, CCDC3, CCDC34, CCDC40, CCDC77, CCDC78, CCDC80, CCDC86, CCHCR1, CCL4, CCN1, CCN2, CCN4, CCNA2, CCNB1, CCNB1IP1, CCNB2, CCND1, CCNG1, CCNG2, CCNL2, CCT2, CCT3, CCT4, CCT5, CCT8, CD14, CD200, CD274, CD36, CD37, CD44, CD47, CD96, CDAN1, CDC20, CDC25A, CDC25C, CDC27, CDC42EP1, CDC42EP2, CDC45, CDC5L, CDC6, CDCA2, CDCA3, CDCA5, CDCA7, CDCA8, CDH20, CDH7, CDK1, CDK17, CDK18, CDK2, CDK4, CDK5R1, CDK5RAP2, CDK7, CDKN1A, CDKN1B, CDKN2B, CDKN3, CDON, CDV3, CEBPG, CELSR1, CELSR3, CEMIP, CENPA, CENPE, CENPI, CENPK, CENPL, CENPN, CENPO, CENPU, CENPV, CEP152, CEP170B, CEP20, CEP295, CEP44, CEP55, CEP70, CEP95, CERCAM, CERKL, CFH, CFL2, CHAF1A, CHAF1B, CHEK1, CHMP3, CHN1, CHODL, CHPF, CHPF2, CHRNA1, CHST11, CHST15, CHST2, CIAPIN1, CILP, CIP2A, CIRBP, CISD1, CIT, CKAP2, CKAP2L, CKAP5, CKS2, CLASRP, CLDN1, CLIC4, CLIP2, CLK1, CLK4, CLPTM1, CLSTN3, CLU, CMKLR1, CMSS1, CMYA5, CNBP, CNN1, CNN2, CNOT1, CNTLN, CNTN1, CNTNAP3, COBLL1, COG7, COL11A1, COL12A1, COL14A1, COL16A1, COL18A1, COL1A1, COL1A2, COL21A1, COL23A1, COL25A1, COL27A1, COL3A1, COL4A1, COL4A2, COL5A1, COL5A3, COL6A1, COL6A2, COL6A6, COL8A1, COL9A1, COLGALT2, COPB2, COPS2, COQ4, CORO1A, CORO1C, COTL1, COX7C, CP, CPAMD8, CPEB2, CPLX2, CPNE5, CPQ, CPSF3, CPT1C, CRABP1, CRB2, CREB3L1, CRHBP, CRIM1, CRKL, CROCC, CRTC1, CS, CSDE1, CSE1L, CSNK2A1, CSPG4, CSRNP1, CSRP1, CTDSP2, CTIF, CTNND1, CTSC, CTSD, CTSV, CTTN, CTTNBP2, CUL3, CUL9, CWC22, CXCL1, CXCL10, CXCL12, CXXC5, CYCS, CYFIP1, CYP1B1, CYP27C1, CYP3A7, CYP4V2, CYP7B1, DAB2, DAPK3, DBF4B, DBI, DCAF1, DCAF12, DCAF13, DCHS1, DCP2, DCPS, DCUN1D3, DCX, DDAH1, DDAH2, DDIT4L, DDOST, DDR1, DDX18, DDX21, DECR2, DEF6, DEK, DENND2A, DEPDC1, DEPDC1B, DEPP1, DEPTOR, DERA, DESI2, DGKD, DGKH, DGKQ, DHFR, DHX15, DHX34, DHX9, DIAPH3, DIO2, DIPK1A, DIPK2A, DKK3, DLGAP1, DLGAP5, DLK1, DLX2, DMPK, DMRT2, DMWD, DNA2, DNAJB11, DNAJC8, DNASE2, DNER, DNHD1, DNM1, DNMT1, DOCK3, DOCK6, DPP4, DPP7, DRP2, DSC3, DSG2, DSN1, DST, DSTN, DTL, DTYMK, DUSP1, DUSP3, DUSP5, DUSP8, DVL1, DVL3, DYNC1I2, E2F2, E2F3, E2F8, EBF3, EBF4, EBNA1BP2, ECE1, ECI1, ECI2, ECM1, ECSIT, ECT2, EDA, EDARADD, EDIL3, EDN1, EDNRA, EEF1A2, EFCC1, EFEMP2, EGR1, EGR2, EGR3, EHBP1, EHD2, EHD4, EHMT2, EI24, EIF1, EIF1AX, EIF2AK1, EIF2S1, EIF2S3, EIF3H, EIF4E2, EIF4EBP2, EIF4H, EIF5, EIF5AL1, EIF5B, ELFN1, ELL2, ELMO1, ELMOD1, EMID1, EMILIN1, EMILIN3, EMP1, EMP2, ENAH, ENDOD1, ENG, ENGASE, ENO1, ENOPH1, ENSA, ENTPD2, ENTPD7, EOGT, EPAS1, EPB41, EPC1, EPG5, EPHA2, EPHA3, EPM2AIP1, EPRS1, EPS15, ERCC6L, ERH, ERRFI1, ESCO2, ESD, ESPL1, ETNK2, ETS1, ETS2, ETV1, ETV6, EVI5L, EXD3, EXO1, EXOC1, EXOC3, EXOSC8, EYA4, EZH2, F2RL2, F3, FAAP100, FAAP20, FABP3, FABP7, FADS1, FAF1, FAM111B, FAM131B, FAM149A, FAM167A, FAM168B, FAM20C, FAM217B, FAM43A, FAM43B, FAM89A, FANCD2, FANCG, FANCI, FANCL, FAR2, FARSA, FARSB, FASN, FAT1, FAT4, FAXDC2, FBL, FBLIM1, FBLN2, FBLN5, FBN1, FBN3, FBRS, FBXL12, FBXL16, FBXO32, FBXO5, FCGBP, FCGRT, FEN1, FERMT2, FEZ1, FGF1, FGF14, FGFBP3, FGFRL1, FHIP1B, FHL1, FHL2, FHOD3, FIGNL1, FILIP1L, FIRRM, FKBP10, FKBP1A, FKBP4, FKBP5, FKBP9, FKRP, FLCN, FLG, FLNA, FLNB, FLNC, FLT1, FMN1, FN1, FNDC1, FNIP2, FOLH1, FOSL2, FOXM1, FOXO1, FOXP2, FRMPD4, FSIP2, FST, FTL, FUBP1, FUNDC2, FURIN, FZD4, FZD8, G2E3, GAA, GABBR1, GABBR2, GABRA6, GADD45A, GAK, GALNT5, GAREM2, GART, GAS2, GAS2L3, GASK1B, GBP1, GBP2, GBP3, GBX2, GCNT4, GDAP1, GDF10, GDF11, GDI2, GEMIN6, GFRA1, GIGYF1, GINS1, GINS2, GLIPR1, GLIPR2, GLIS1, GLIS3, GLO1, GLRX2, GMNN, GMPS, GNAI3, GNG2, GNG4, GNG7, GNPAT, GOLGA2, GOLGA8A, GOLPH3, GPATCH4, GPBP1, GPC1, GPD2, GPR176, GPSM1, GPSM2, GPSM3, GRAMD2B, GRIA1, GRIA4, GRIK1, GRIN2D, GRIN3A, GRINA, GRM3, GRM4, GRM7, GRN, GSN, GSPT1, GSTCD, GSTM2, GTF2F2, GTF2H5, GTSE1, GUK1, H2AC25, H2AZ1, H2AZ2, H2BC12, H6PD, HAAO, HACD2, HARS1, HAS2, HASPIN, HAT1, HAUS1, HAUS6, HAX1, HBB, HBEGF, HDAC2, HDAC6, HDGF, HEG1, HELLS, HEPH, HERC5, HERPUD1, HES1, HINT1, HIP1, HIRIP3, HIVEP2, HJURP, HK1, HLA-A, HLTF, HMCN1, HMGA2, HMGB1, HMGB2, HMGB3, HMGCLL1, HMGN1, HMGN2, HMMR, HNRNPA2B1, HNRNPA3, HNRNPAB, HNRNPC, HNRNPCL1, HNRNPD, HNRNPDL, HNRNPH2, HNRNPH3, HNRNPK, HNRNPLL, HNRNPM, HNRNPR, HNRNPU, HOXA9, HOXD3, HOXD9, HP1BP3, HPS1, HS6ST1, HSBP1, HSP90AA1, HSP90AB1, HSPA8, HSPA9, HSPB1, HSPB8, HSPD1, HSPG2, HSPH1, HTRA1, HYCC1, IARS1, ICAM1, ICOSLG, ID1, ID3, IDS, IDUA, IER3, IFFO2, IFI44L, IFT25, IGDCC4, IGF2, IGF2R, IGFBP3, IGFBPL1, IGSF8, IKZF4, IL11RA, IL31RA, IL32, IL7R, ILF2, IMMP2L, INF2, INHBA, INPPL1, INTS13, INTS9, IPO11, IPO8, IPPK, IQCJ-SCHIP1, IQCN, IRAG1, IRF2BPL, IRF3, ISLR, ITGA1, ITGA11, ITGA2, ITGA5, ITGA7, ITGAV, ITGB3, ITGB5, ITIH5, ITPR2, ITPRIP, IVNS1ABP, JPH2, JPH4, JPT1, JUN, JUNB, KARS1, KAZALD1, KCNA1, KCNG2, KCNIP1, KCNJ10, KCNJ6, KCNK2, KCNMB1, KCTD13, KCTD3, KCTD7, KDM1A, KDM3B, KDM4B, KDM6B, KDR, KHDRBS1, KHNYN, KIAA1143, KIAA1671, KIF11, KIF14, KIF15, KIF18A, KIF18B, KIF1A, KIF20A, KIF20B, KIF22, KIF23, KIF24, KIF26B, KIF2C, KIF4A, KIF5B, KIFC1, KIFC3, KIRREL2, KITLG, KLC1, KLC2, KLF2, KLF5, KLF6, KLF7, KLHL23, KMT2D, KNL1, KNSTRN, KNTC1, KPNA2, KPNB1, KRT18, KRT80, KSR1, KYAT3, L1CAM, L3MBTL1, LACC1, LAMB2, LAMP5, LAPTM4B, LASP1, LBR, LDAF1, LDB2, LDHB, LDLR, LDLRAD4, LEMD2, LENG8, LETMD1, LGALS3, LGALS3BP, LGI2, LGR5, LHPP, LIF, LIG1, LIMA1, LIMCH1, LIMK1, LIN54, LMCD1, LMF1, LMNA, LMNB1, LMO7, LMOD1, LMTK2, LOX, LOXL2, LOXL4, LPAR2, LPCAT2, LPP, LRAT, LRFN3, LRIG1, LRIG2, LRP1, LRP10, LRP5, LRPAP1, LRRC15, LRRC55, LRRC8A, LRRFIP1, LRRN1, LRRN2, LSM3, LSM5, LTBP1, LTBP2, LTBP3, LTV1, LUC7L3, LYNX1, LZIC, LZTS1, MACF1, MACROH2A1, MAD2L1, MAD2L2, MAFF, MAML3, MAN2A1, MAN2B2, MANF, MAP2, MAP2K1, MAP2K6, MAP3K1, MAPK10, MAPK8IP3, MAPKBP1, MAPT, MARCKS, MAST4, MASTL, MATN3, MATR3, MBD2, MBNL3, MBOAT2, MBOAT7, MBTD1, MCAM, MCHR1, MCL1, MCM10, MCM2, MCM3, MCM4, MCM5, MCM6, MCM7, MCMBP, MCRIP2, MCTS1, MDFI, MDGA1, MDH1, MDH2, ME1, MEAF6, MED20, MED21, MEGF10, MEGF8, MELK, MEOX1, METRNL, METTL9, MEX3C, MFAP2, MFAP4, MFGE8, MFSD12, MGAT5B, MGLL, MGP, MGRN1, MIB1, MIB2, MICA, MICAL2, MIER3, MIS18BP1, MKI67, MLC1, MLLT11, MLLT6, MLPH, MMP14, MMP16, MMP2, MMS22L, MND1, MOGS, MOXD1, MPPED2, MPV17L2, MRC2, MRE11, MRPL1, MRPL27, MRPL35, MRPL9, MRPS14, MRRF, MRTO4, MSH2, MSH6, MSN, MSRB3, MST1, MT-ATP6, MT-ATP8, MT-ND1, MT-ND2, MT-ND3, MT-ND4, MT-ND4L, MT-ND6, MTAP, MTHFD1, MTHFD1L, MTHFD2, MUC19, MXD3, MXRA7, MYADM, MYB, MYBL2, MYC, MYCL, MYH10, MYH7B, MYH9, MYL12A, MYL6, MYL9, MYLK, MYNN, MYO15B, MYO18A, MYO1B, MYO1C, MYO3A, MYO9B, MYOCD, MYOF, MYRF, MZT1, NAA50, NAALAD2, NABP1, NACA, NACC2, NAE1, NAP1L1, NARS1, NASP, NAV2, NAV3, NCAPD2, NCAPG, NCAPG2, NCAPH, NCBP1, NCKAP5L, NCOR2, NCS1, NDC1, NDC80, NDE1, NDFIP2, NDUFB3, NECAB3, NEDD9, NEFL, NEIL3, NEK2, NEK6, NELL1, NEMP1, NET1, NETO2, NFATC4, NFIC, NFIX, NFKBIA, NFKBIZ, NFYA, NHERF2, NHLRC3, NHS, NHSL3, NIBAN1, NIF3L1, NIPBL, NIPSNAP2, NISCH, NKD2, NLGN3, NLRC5, NME1, NME7, NNMT, NOCT, NOL6, NONO, NOP58, NOS1, NOTCH1, NOTCH2, NOTCH3, NPAS2, NPAS3, NPC1, NPDC1, NPM1, NPR3, NQO1, NR4A1, NRAS, NRP2, NSD2, NSMF, NT5E, NTM, NTN1, NTRK2, NTRK3, NUCKS1, NUCLEOLIN, NUDT15, NUDT21, NUF2, NUP107, NUP205, NUP35, NUP37, NUP43, NUP50, NUSAP1, NXPH3, NYNRIN, OAF, OBI1, OCA2, ODAD2, ODC1, OGDHL, OGFRL1, OGN, OLA1, OLFM2, OLFM3, OLFML2A, OLFML3, OPCML, OPRK1, OPTN, ORAI2, ORC1, ORC6, OSBPL6, OSMR, OSR1, OSTM1, OTUD4, OXSR1, PABPC1L, PACS2, PAFAH1B3, PAICS, PALLD, PALMD, PAM16, PANX1, PAPPA, PARK7, PARP1, PARP6, PARPBP, PATL1, PBK, PBX1, PCDH1, PCDH7, PCDHGA3, PCDHGB4, PCLAF, PCNA, PCOLCE, PCSK4, PCSK7, PDE4B, PDE5A, PDE6B, PDGFB, PDGFD, PDGFRA, PDLIM1, PDLIM7, PDS5A, PEA15, PEBP1, PER3, PFDN5, PFKP, PFN1, PGAP6, PGGHG, PGM5, PGPEP1, PHACTR3, PHB1, PHETA1, PHF13, PHF14, PHF6, PHLDA2, PHLDA3, PHLDB1, PHYKPL, PI15, PI4K2B, PIDD1, PIEZO1, PIF1, PIGT, PIK3R1, PIM1, PIMREG, PIN4, PIP4K2B, PIP5K1C, PIR, PITPNM1, PKD2, PKIG, PLA2G3, PLA2G6, PLA2R1, PLAA, PLAG1, PLAU, PLBD2, PLCB4, PLCD1, PLCD4, PLCH1, PLD1, PLD2, PLD3, PLEC, PLEKHA7, PLEKHG4B, PLEKHG5, PLEKHH2, PLK1, PLK3, PLK4, PLN, PLOD1, PLOD3, PLPP3, PLPPR3, PLS3, PLXDC1, PLXNA1, PLXNA2, PLXNA3, PLXNA4, PLXNB2, PLXND1, PM20D2, PMAIP1, PMEPA1, PMP22, PNN, PNPLA2, PNPLA3, PNPLA6, PNPLA7, PNRC2, PODXL, POLA1, POLA2, POLD3, POLE, POLE2, POLK, POLQ, POMT1, POR, POSTN, POTEE, POU3F2, PPFIA4, PPFIBP1, PPIA, PPIH, PPM1G, PPM1L, PPME1, PPOX, PPP1CB, PPP1CC, PPP1R8, PPP2CA, PPP2CB, PPP2R5A, PPP4R1, PPP4R2, PPP6C, PRAM1, PRC1, PRDX1, PRDX6, PRG4, PRICKLE4, PRIM1, PRKACB, PRKAG2, PRKD3, PRP4K, PRPF38A, PRPF4, PRR11, PRR5, PRRT2, PSAP, PSAT1, PSD, PSIP1, PSMA4, PSMB1, PSMC2, PSMC3, PSMD1, PSMD8, PTGES3, PTGFRN, PTGIR, PTGR3, PTN, PTPN13, PTPN23, PTPN9, PTPRB, PTPRF, PTPRJ, PTPRM, PTPRS, PTPRU, PTPRZ1, PTTG1, PVALB, PVR, PWWP3B, PXDC1, PXDN, PXN, PYCR1, PYGM, QPRT, RAB11A, RAB29, RAB32, RAB38, RABGGTB, RACGAP1, RAD18, RAD21, RAD51, RAD51AP1, RAD54L, RAG1, RAI14, RALGPS1, RAN, RANBP1, RANBP6, RAP1GDS1, RASA3, RASGRP3, RASSF2, RASSF4, RASSF8, RBBP4, RBBP7, RBBP8, RBCK1, RBFOX2, RBL1, RBM17, RBM41, RBMX, RBMXL1, RCAN1, RCBTB2, RCC1, RCC2, RCN2, RDX, RELN, RERG, REV1, REX1BD, REXO2, RFC4, RFC5, RFK, RFNG, RFWD3, RFXAP, RGMA, RGMB, RGS12, RGS16, RGS2, RGS3, RHBDD2, RHOB, RHOQ, RHOV, RIPOR1, RIPOR3, RNASEH2A, RNF11, RNF138, RNF145, RNF152, RNF25, RNF31, RNPC3, RPA1, RPA2, RPAP1, RPL11, RPL22L1, RPL23, RPL23A, RPL24, RPL27, RPL30, RPL31, RPL38, RPP30, RPS14, RPS18, RPS23, RPS24, RPS25, RPS3, RPS4X, RPS6, RPS6KA3, RPS6KA4, RRAS2, RRBP1, RRM1, RRM2, RSL24D1, RSPO3, RSRC2, RSRP1, RSU1, RTF1, RTKN, RTKN2, RTL1, RTL3, RTN1, RTN3, RTN4, RTN4RL2, RTRAF, RTTN, RUNX1, RUNX1T1, RUNX2, RUSC1, RYR3, S100A10, S100A11, S100A16, S100A6, S1PR3, SAE1, SAMD4A, SAP30L, SASH1, SASS6, SATB1, SBDS, SBF1, SCAMP5, SCARA3, SCARA5, SCD, SCG2, SCN1A, SCN2B, SCN7A, SCRIB, SCRN1, SCRN2, SCUBE3, SDC4, SDF4, SEC22C, SEC23B, SEC61B, SEC61G, SEL1L3, SELENOT, SELPLG, SEMA3A, SEMA3D, SEMA6B, SEMA6D, SEPHS1, SEPTIN10, SEPTIN11, SEPTIN4, SEPTIN5, SEPTIN7, SERBP1, SERPINE1, SERPINE2, SERPINF1, SERPINI1, SET, SETD3, SEZ6L2, SF3A3, SF3B3, SF3B6, SFRP2, SGO2, SH2D3C, SH3BP1, SH3BP4, SH3D19, SHANK3, SHC1, SHC2, SHCBP1, SHISA3, SHISA9, SHISAL1, SHMT2, SIN3B, SINHCAF, SIRAL1, SKA1, SKA2, SKA3, SLC12A4, SLC13A5, SLC16A12, SLC18A3, SLC18B1, SLC1A1, SLC1A2, SLC1A4, SLC20A2, SLC22A15, SLC22A17, SLC22A3, SLC25A13, SLC25A22, SLC25A25, SLC25A27, SLC29A2, SLC2A11, SLC2A6, SLC34A3, SLC35D1, SLC35E2B, SLC35G6, SLC37A4, SLC38A1, SLC38A10, SLC38A2, SLC38A3, SLC39A13, SLC39A14, SLC4A3, SLC6A16, SLC6A6, SLC6A8, SLC7A1, SLC7A5, SLC8A1, SLCO2B1, SLCO3A1, SLF1, SLITRK4, SLTM, SMARCA5, SMARCC1, SMARCE1, SMC2, SMC3, SMC4, SMCO3, SMIM29, SMNDC1, SMOC2, SMU1, SNAPC4, SNCA, SNED1, SNRPB2, SNRPD1, SNRPD3, SNRPE, SNX4, SOBP, SOCS1, SOCS3, SORBS1, SORCS2, SOX13, SOX5, SOX8, SP1, SP3, SPACA9, SPAG5, SPARCL1, SPATS2L, SPC24, SPC25, SPDL1, SPEG, SPOCK1, SPOCK3, SPON2, SPPL2B, SPRN, SPRY4, SPTB, SPTBN5, SQSTM1, SRCIN1, SREBF2, SRF, SRL, SRP54, SRP9, SRPX, SRSF1, SRSF10, SRSF12, SRSF2, SRSF3, SRSF7, SS18L2, SSBP1, SSC5D, SSH1, SSR3, SSRP1, ST3GAL1, ST6GAL1, ST6GAL2, ST8SIA4, STAT2, STEAP3, STIL, STING1, STIP1, STK32B, STK38L, STMN1, STMP1, STRN, STX12, SULF1, SULF2, SULT1E1, SUMO1, SUMO2, SUMO3, SUPT16H, SUV39H1, SUZ12, SVEP1, SVIL, SYDE2, SYMPK, SYNCRIP, SYNJ2, SYT2, SYTL2, SYTL4, SYTL5, SZT2, TACC3, TACO1, TACR2, TADA2A, TAF5, TAGLN, TALDO1, TAPBP, TARDBP, TBC1D17, TBC1D32, TBC1D9B, TBX18, TBX2, TCEA1, TCERG1, TCF19, TCIM, TCIRG1, TDP1, TDP2, TEAD3, TECPR1, TEF, TENM2, TENM4, TERF1, TERF2IP, TEX261, TFAP2B, TGFB1, TGFB2, TGFBI, THBS1, THBS2, THBS4, THNSL2, THOC1, THRAP3, TIGD1, TIMELESS, TIMM17A, TIMM44, TIMP2, TIPARP, TJP2, TLL1, TLR4, TLR7, TM4SF18, TM7SF2, TMED5, TMEFF2, TMEM100, TMEM119, TMEM158, TMEM170B, TMEM178A, TMEM181, TMEM200C, TMEM214, TMEM237, TMEM258, TMEM259, TMEM26, TMEM35A, TMEM59L, TMEM63A, TMEM65, TMEM69, TMPO, TMSB10, TMSB15A, TMSB4X, TMT1A, TMX2, TNFRSF10D, TNFRSF11B, TNFRSF12A, TNFRSF19, TNFRSF25, TNFSF15, TNPO1, TNS2, TOM1, TOM1L2, TOP1, TOP2A, TOPBP1, TOX3, TP53INP2, TPBGL, TPM1, TPM3, TPM4, TPRKB, TPX2, TRA2B, TRAF7, TRAK2, TRAM2, TRARG1, TRIB2, TRIL, TRIM22, TRIM24, TRIM36, TRIM46, TRIM71, TRIM9, TRIO, TRIP10, TRIP13, TRIP6, TRMT5, TROAP, TRPM4, TSC2, TSC22D2, TSC22D3, TSFM, TSHZ1, TSHZ2, TSLIG3B, TSN, TSNARE1, TSPAN11, TSPYL2, TTC27, TTF2, TTK, TTLL3, TTLL5, TTLL7, TTYH3, TUBA1A, TUBA1B, TUBB, TUBB2A, TUBB6, TUBGCP3, TWF1, TXNDC12, TXNDC17, TXNIP, TXNRD1, TYMS, TYRO3, UAP1, UBA2, UBE2C, UBE2E3, UBE2J1, UBE2N, UBE2R2, UBE2T, UBR7, UBTD2, UBXN2A, UCHL1, UCP2, UGCG, UGP2, UHRF2, ULBP2, ULK3, UNC5B, UPP1, UQCRB, UQCRC2, UQCRQ, USP1, USP13, USP14, USP32, USP33, USP39, UTP18, UTP20, UTP6, VASN, VASP, VAT1, VAT1L, VBP1, VCL, VDAC1, VDAC3, VEGFB, VEGFC, VEZF1, VGLL3, VIPR1, VMP1, VPS26A, VPS9D1, VRK1, VSIR, VSNL1, VWA1, VWCE, WAPL, WARS1, WDHD1, WDR1, WDR13, WDR62, WEE1, WFS1, WIF1, WNK2, WNT11, WNT7B, WSCD1, XBP1, XPO1, XRCC2, XRCC4, XRCC5, XRCC6, XYLT2, YAP1, YARS1, YBX2, YEATS4, YTHDC1, YTHDF3, YWHAE, YWHAQ, ZBED5, ZBTB26, ZBTB4, ZBTB48, ZBTB7B, ZBTB9, ZDHHC11, ZDHHC13, ZDHHC6, ZDHHC8, ZEB2, ZFP36L1, ZFP37, ZFP91, ZFTRAF1, ZFYVE21, ZIC1, ZIC2, ZIC3, ZIC5, ZMYM4, ZNF100, ZNF146, ZNF180, ZNF184, ZNF248, ZNF251, ZNF253, ZNF266, ZNF300, ZNF331, ZNF334, ZNF35, ZNF367, ZNF395, ZNF414, ZNF423, ZNF436, ZNF469, ZNF512B, ZNF521, ZNF554, ZNF598, ZNF605, ZNF664, ZNF678, ZNF703, ZNF711, ZNF724, ZNF738, ZNF76, ZNF772, ZNF85, ZNF92, ZNF93, ZNG1A, ZPR1, ZSWIM8, ZWILCH, ZWINT, ZYX
